Paper: PMC10204264 (part 2 of 2)
Gene lists read by software from the paper's tables and supplementary files (Rummagene). Names were converted to human gene symbols, whatever the organism studied; row order is not kept.

Column: 40478_2023_1568_MOESM2_ESM.xlsx-Microglia_Macrophages-gene
Caption: structural differences: BA4, CB and CSC. We analyzed these samples over a cohort of **2**  Additional file 2: Table of cluster marker genes for all cell lineages
Genes (2024): A2M, ABAT, ABCA1, ABCA2, ABCA8, ABCC4, ABCC5, ABHD17A, ABHD2, ABHD3, ABI1, ABLIM1, ABR, ACAA1, ACACA, ACADM, ACADVL, ACER3, ACO2, ACOT9, ACSBG1, ACSL1, ACSL3, ACTB, ACTG1, ACTN4, ACYP2, ADAM10, ADAM17, ADAM28, ADAM9, ADAMTS10, ADAMTSL2, ADAP2, ADARB2, ADCY2, ADCY7, ADCY8, ADD3, ADGRA3, ADGRB3, ADGRG1, ADGRG6, ADGRL3, ADIPOR2, ADK, AEBP1, AFDN, AFF1, AFF3, AFF4, AFG2A, AGAP1, AGFG1, AGPAT4, AGT, AGTPBP1, AHCYL1, AHDC1, AHI1, AIG1, AK5, AKAP11, AKAP13, AKAP6, AKAP9, AKR1B1, AKT3, ALCAM, ALDH1A1, ALK, ALOX5, AMD1, AMER2, AMPD2, ANK2, ANK3, ANKH, ANKIB1, ANKRD11, ANKRD12, ANKRD28, ANKRD44, ANKS1B, ANKUB1, ANLN, ANO6, ANOS1, ANTXR1, ANXA5, AOAH, AOPEP, AP1S2, AP2A2, APAF1, APBA2, APBB1, APBB1IP, APBB2, APC, APLP1, APLP2, APMAP, APOC1, APOD, APOE, APP, APPBP2, APPL2, AQP1, AQP4, ARAP1, ARAP2, ARF1, ARFGAP3, ARFGEF3, ARHGAP12, ARHGAP15, ARHGAP17, ARHGAP18, ARHGAP21, ARHGAP22, ARHGAP24, ARHGAP25, ARHGAP26, ARHGAP31, ARHGAP5, ARHGAP6, ARHGEF10L, ARHGEF4, ARHGEF6, ARHGEF7, ARID1A, ARID4B, ARID5B, ARIH1, ARL5A, ARL6IP4, ARL8A, ARL8B, ARMH1, ARMH4, ARNT2, ARPC2, ARPP19, ARRDC2, ASAH1, ASAP1, ASPH, ASPNAT, ASPSCR1, ASTN2, ASXL2, ATE1, ATF3, ATF4, ATF6, ATF7IP2, ATG13, ATG2B, ATG7, ATL2, ATM, ATN1, ATP10B, ATP11A, ATP11B, ATP13A3, ATP1A2, ATP1B1, ATP1B2, ATP1B3, ATP2B1, ATP2C1, ATP5F1A, ATP5F1B, ATP5F1E, ATP5ME, ATP6AP1, ATP6V0A1, ATP6V0B, ATP6V1A, ATP6V1B2, ATP6V1C1, ATP8A1, ATP8B4, ATP9A, ATXN1, AUTS2, AXL, AZIN1, AZIN2, B2M, B3GAT1, B3GNT5, B4GALNT4, B4GALT1, BAALC, BACE1, BACH1, BACH2, BASP1, BBX, BCAS1, BCAS2, BCAT1, BCKDHB, BCL2, BCL6, BCLAF1, BCR, BHLHE40, BHLHE41, BICD1, BICRAL, BIN2, BIRC6, BLNK, BMP2K, BMPR1A, BMPR1B, BNC2, BOD1L1, BOK, BRD4, BRWD1, BST2, BTAF1, BTBD1, BTBD3, BTG1, BTG2, C10orf90, C12orf75, C12orf76, C1QA, C1QB, C1QC, C2CD5, C3, C3AR1, C5AR1, C6orf89, C9orf72, CABLES1, CACHD1, CACNA1D, CACNA2D1, CACUL1, CADM1, CADM2, CALM1, CALN1, CALR, CAMK1D, CAMK2G, CAMK2N1, CAMTA1, CANX, CAPG, CAPN7, CAPZA1, CARD11, CARD19, CARNS1, CASK, CAST, CBLB, CCDC146, CCDC66, CCDC85A, CCDC88A, CCDC91, CCDC93, CCND3, CCNH, CCNL1, CCNL2, CCNY, CCSER1, CD14, CD163, CD164, CD22, CD44, CD47, CD63, CD68, CD69, CD74, CD81, CD83, CD84, CD9, CD99L2, CDC14B, CDC42BPA, CDH10, CDH20, CDH23, CDHR3, CDK14, CDK18, CDK19, CDKN1A, CDKN1C, CDYL, CEBPA, CEBPB, CEBPD, CECR2, CELF2, CEP170, CEP290, CERCAM, CERS6, CERT1, CHD1, CHD7, CHD9, CHL1, CHST11, CHST15, CHSY1, CHSY3, CIRBP, CKB, CLASP1, CLASP2, CLCN3, CLEC16A, CLIC4, CLIP1, CLK1, CLMN, CLU, CMIP, CMTM5, CMTM6, CMTM7, CNBP, CNDP1, CNP, CNTN1, CNTN2, CNTNAP1, CNTNAP2, CNTNAP4, CNTRL, COBL, COL16A1, COL18A1, COL4A5, COL5A3, COL9A2, COLEC12, COLGALT1, COMMD10, COPA, CORO1C, CORO2B, CPAMD8, CPE, CPEB2, CPEB4, CPED1, CPM, CPNE8, CREB5, CREM, CRYAB, CRYL1, CSDE1, CSF1R, CSF2RA, CSF3R, CSK, CSMD1, CSNK1G2, CSRP1, CST3, CTBP2, CTCF, CTDSP2, CTDSPL, CTIF, CTNNA2, CTNNA3, CTNNB1, CTNND1, CTNND2, CTSB, CTSH, CTSL, CTSS, CTSZ, CTTNBP2NL, CUX1, CX3CR1, CXCL16, CXCR4, CYBA, CYBB, CYCS, CYFIP1, CYLD, CYP27A1, CYRIA, CYRIB, CYTH1, CYTH3, CYTIP, DAAM2, DAB1, DAGLB, DAPK1, DARS1, DCLK1, DCLK2, DCTN4, DDIT4, DDR1, DDX21, DDX24, DDX6, DEF6, DENND11, DENND1A, DENND1B, DENND2B, DENND3, DENND4A, DENND4C, DENND5A, DENND5B, DGKB, DGKD, DGKG, DHCR24, DHRS3, DHX34, DHX36, DHX9, DIAPH2, DICER1, DIP2A, DIP2B, DIP2C, DISC1, DLC1, DLEU7, DLG1, DLG2, DLGAP1, DMD, DMXL2, DNAAF9, DNAJA1, DNAJB1, DNAJB2, DNAJB6, DNAJC1, DNAJC13, DNAJC3, DNAJC6, DNER, DNM2, DNM3, DOCK1, DOCK10, DOCK2, DOCK3, DOCK4, DOCK5, DOCK7, DOCK8, DOCK9, DOP1B, DPP10, DPP6, DPP7, DPYD, DPYSL2, DPYSL3, DPYSL5, DSCAM, DSCAML1, DST, DTNA, DTNB, DUSP1, DUSP10, DYNC1H1, DYNC1LI2, DYNC2I1, DYNLL1, DYNLRB1, DYRK1A, EDA, EDEM1, EDIL3, EDNRB, EEF1A1, EEF2, EEIG2, EFCAB14, EFEMP1, EFHD1, EFR3A, EID1, EIF1, EIF1AX, EIF2AK4, EIF3A, EIF4B, EIF4G2, EIF4G3, ELAPOR2, ELAVL3, ELF1, ELF2, ELK3, ELL2, ELOVL1, ELOVL5, EMB, EML1, EML4, ENOSF1, ENOX1, ENPP2, ENTPD1, ENTREP1, EPB41, EPB41L2, EPB41L3, EPC2, EPN2, EPS15, EPS8, EPSTI1, ERBB4, ERBIN, ERGIC1, ERMN, ESR1, ESYT2, ETF1, ETV5, ETV6, EVL, EXOC6B, EYA2, EZR, F13A1, FA2H, FADS2, FAF2, FAIM2, FAM107B, FAM110B, FAM120A, FAM124A, FAM13A, FAM13C, FAM149A, FAM171A1, FAM50A, FANCL, FAR1, FARP1, FARP2, FAT3, FAU, FBXL4, FBXL7, FBXO11, FBXO7, FCGR2A, FCGRT, FCHO2, FCHSD2, FDFT1, FEZ1, FGD2, FGFR2, FGFR3, FGGY, FGL2, FIS1, FKBP5, FLI1, FMN1, FMN2, FMNL1, FMNL2, FMNL3, FNBP1, FNBP1L, FNDC3A, FNDC3B, FNIP2, FOLH1, FOS, FOXK2, FOXN2, FOXN3, FOXO1, FOXO3, FOXP2, FRMD4A, FRMD4B, FRMD5, FRY, FRYL, FTH1, FTL, FUT8, FUT9, FXYD1, FYB1, FYN, G3BP2, GAB1, GAB2, GABARAPL1, GABRB1, GAK, GALNT1, GALNT10, GALNT13, GALNT2, GAN, GAPDH, GAREM1, GAS6, GAS7, GATM, GCNT2, GDAP2, GDI1, GFAP, GIGYF1, GIMAP4, GJA1, GLCE, GLDN, GLIS3, GLS, GLTP, GLUD1, GLUL, GM2A, GNA12, GNA13, GNAI1, GNAI2, GNAO1, GNAQ, GNB4, GNG2, GNPTAB, GNS, GOLGA4, GOLGB1, GOLIM4, GORASP1, GPBP1, GPBP1L1, GPC5, GPC6, GPCPD1, GPD2, GPHN, GPM6A, GPM6B, GPNMB, GPR155, GPR183, GPR34, GPR37, GPR75-ASB3, GPRC5B, GPRIN3, GPS1, GPX4, GRAMD2B, GRAMD4, GRB2, GRIA2, GRIA4, GRID1, GRID2, GRINA, GRK3, GRM3, GRN, GSAP, GSDME, GSE1, GSN, GTF2IRD1, GTPBP4, GUCY1A1, GUK1, GYPC, H2AC6, H3-3A, H3-3B, HADHB, HAPLN2, HAVCR2, HBP1, HBS1L, HCK, HCN2, HDAC9, HECW2, HELZ, HEPACAM, HERPUD1, HEXB, HHATL, HHIP, HIF1A, HIF3A, HIP1, HIPK2, HIVEP3, HK2, HLA-A, HLA-C, HLA-DMA, HLA-DMB, HLA-DPA1, HLA-DPB1, HLA-DQA1, HLA-DQB1, HLA-DRA, HLA-DRB1, HLA-DRB5, HLA-E, HMGB1, HMGN1, HMOX1, HNRNPA1, HNRNPA2B1, HNRNPA3, HNRNPH1, HNRNPH3, HNRNPL, HNRNPM, HNRNPU, HPCAL1, HPSE, HPSE2, HS3ST4, HS3ST5, HSP90AA1, HSP90AB1, HSP90B1, HSPA1A, HSPA1B, HSPA2, HSPA4, HSPA5, HSPA9, HSPB1, HSPB8, HSPD1, HSPH1, HTRA1, ID2, IER3, IFI44, IFI44L, IFNGR1, IFRD1, IFT122, IFT172, IGF2R, IGSF21, IKZF1, IL10RA, IL13RA1, IL15, IL17RA, IL18, IL1RAPL1, IL3RA, IL6ST, ILF3, IMMP2L, INAFM2, INF2, INPP4A, INPP5D, INPP5F, INSIG1, INSR, IPCEF1, IPO7, IQGAP1, IQGAP2, IRAG1, IRAG2, IRAK2, IRAK3, IRF8, IRS2, ITGA2, ITGA9, ITGAM, ITGAV, ITGAX, ITGB1, ITGB2, ITGB4, ITGB5, ITGB8, ITM2C, ITPKB, ITPR1, ITPR2, ITSN1, ITSN2, JAK2, JAM3, JARID2, JAZF1, JDP2, JUNB, JUND, KALRN, KANK1, KANSL1, KAT2B, KAT6A, KAT6B, KATNIP, KAZN, KBTBD12, KCNAB1, KCND2, KCNH8, KCNIP1, KCNJ5, KCNK13, KCNMA1, KCNN3, KCNQ3, KCTD1, KCTD12, KCTD3, KCTD8, KDM4B, KHDRBS3, KIAA1958, KIDINS220, KIF13A, KIF13B, KIF16B, KIF1A, KIF1B, KIF21A, KIF26B, KIF2A, KIF5C, KIRREL3, KIZ, KLF12, KLF3, KLF7, KLHL18, KLHL2, KLHL24, KLHL32, KLHL5, KLHL6, KMT2C, KMT2E, KRCC1, KSR2, KYNU, LAMA2, LAMP1, LAMP2, LANCL1, LAPTM4A, LAPTM5, LARP1, LARP4B, LCAT, LCNL1, LCP1, LCP2, LDB3, LDLRAD3, LDLRAD4, LGALS1, LGALS3, LGALS3BP, LGALS9, LGMN, LGR4, LHFPL2, LHFPL6, LIFR, LIMCH1, LIMD1, LIMS1, LIPA, LITAF, LMBR1L, LMBRD1, LMTK1, LPAR1, LPAR5, LPCAT1, LPGAT1, LPIN1, LPIN2, LPXN, LRCH1, LRIG1, LRMDA, LRP1, LRP1B, LRP2, LRRC4C, LRRC8B, LRRFIP1, LRRFIP2, LRRK1, LRSAM1, LSAMP, LST1, LTA4H, LTBP3, LTC4S, LUZP2, LY86, LYN, LYPLAL1, LYST, LYVE1, MACF1, MAFB, MAG, MAGI1, MAGI2, MAL, MALT1, MAMDC2, MAML3, MAN1A1, MAN2A1, MANBA, MAP1A, MAP1B, MAP2K1, MAP3K1, MAP3K2, MAP3K5, MAP3K8, MAP4K3, MAP4K4, MAP4K5, MAP7, MAP7D1, MAPK10, MAPK4, MAPK8IP1, MAPKAPK2, MAPRE2, MAPT, MARCHF1, MARCHF3, MARCHF6, MARCKS, MARCKSL1, MAST3, MAT2A, MB21D2, MBNL1, MBNL2, MBOAT2, MBP, MCC, MCF2L, MCF2L2, MCL1, MCRIP1, MCTP1, MDGA2, MECP2, MEF2A, MEF2C, MEF2D, MEGF10, MEGF9, MEIS2, MERTK, MFSD1, MGAT1, MGAT4A, MGAT4C, MGAT5, MGLL, MIB2, MICAL3, MICOS10, MIDN, MINDY2, MITF, MKNK1, MLXIPL, MNAT1, MOB1B, MOB3B, MOBP, MOG, MORC3, MORF4L1, MORF4L2, MPDZ, MPZL1, MRAS, MRC1, MRPL41, MRTFA, MS4A4A, MS4A4E, MS4A6A, MS4A7, MSI2, MSN, MSR1, MT-ATP6, MT-ATP8, MT-CO1, MT-CO2, MT-CO3, MT-ND1, MT-ND2, MT-ND3, MT-ND4, MT-ND4L, MT-ND5, MT2A, MT3, MTCH1, MTHFD1L, MTMR14, MTMR3, MTSS1, MTURN, MTUS1, MTX2, MVB12B, MXI1, MYCBP2, MYO10, MYO16, MYO1D, MYO1E, MYO1F, MYO5A, MYO6, MYO9A, MYO9B, MYOF, MYRF, NAA50, NACA, NAGK, NALCN, NALF1, NAMPT, NAP1L1, NAP1L4, NAPA, NAV1, NAV2, NAV3, NBEAL1, NCAM1, NCAM2, NCK1, NCK2, NCKAP1L, NCKAP5, NCOA1, NCOA3, NCOA7, NDRG1, NDRG2, NEBL, NECAB1, NEDD4L, NEDD9, NEGR1, NEK7, NEO1, NFASC, NFAT5, NFATC3, NFE2L2, NFIA, NFIB, NFIL3, NFIX, NFKB1, NHSL1, NICOL1, NINJ1, NIPA2, NKAIN2, NKAIN3, NKD1, NKX6-2, NLGN1, NLK, NLRP1, NOL4L, NOP58, NOTCH2, NOVA1, NPAS2, NPAS3, NPL, NR3C1, NR3C2, NR4A1, NR4A2, NR4A3, NRBP2, NRCAM, NRF1, NRG3, NRIP1, NRP1, NRP2, NRXN1, NRXN3, NSD1, NSD3, NSMF, NT5C2, NT5DC1, NTM, NTNG1, NTRK2, NTRK3, NUAK1, NUCB1, NUCKS1, NUCLEOLIN, NUMB, NUP98, NUPR1, OGA, OGFRL1, OLIG1, OLR1, OPHN1, OSBPL11, OSBPL3, OSBPL6, OSBPL8, OSBPL9, OSTM1, OTUD7A, OTUD7B, OTULINL, OXR1, P2RX4, P2RX7, P2RY12, P2RY13, P3H2, P4HA1, PAAF1, PABPC1, PABPC4, PACS1, PACS2, PACSIN2, PADI2, PAFAH1B1, PAG1, PALD1, PALM, PALS1, PAM, PAMR1, PANK2, PAPOLG, PAQR6, PARD3, PARD3B, PARP14, PARP4, PARP9, PBX1, PBX3, PBXIP1, PCBP1, PCBP4, PCDH9, PCED1B, PCGF5, PCNX2, PCSK6, PDCD4, PDE1A, PDE1C, PDE3A, PDE3B, PDE4B, PDE4D, PDE7B, PDE8A, PDGFB, PDGFC, PDK3, PDS5A, PDS5B, PDXK, PDZRN3, PEA15, PEAK1, PEBP1, PELI1, PEX5L, PFDN5, PFKFB3, PFKL, PFN1, PGK1, PGM5, PGRMC1, PHACTR2, PHACTR3, PHACTR4, PHC2, PHF20, PHLDB1, PHLPP1, PHYHIPL, PIAS1, PICALM, PID1, PIEZO2, PIK3AP1, PIK3CD, PIK3R1, PIK3R5, PIP4K2A, PIP5K1B, PITPNC1, PKD2, PKM, PKN2, PKP4, PLA2G15, PLA2G4A, PLA2G7, PLAAT3, PLAUR, PLCB1, PLCB2, PLCG2, PLCL1, PLCL2, PLCXD3, PLD3, PLEKHA2, PLEKHA5, PLEKHB1, PLEKHG1, PLEKHH1, PLP1, PLPP1, PLSCR1, PLXDC2, PLXNB1, PLXNC1, PLXND1, PMEPA1, PMP22, PNPLA7, POGZ, POLR2F, PON2, POU2F2, PPARD, PPARG, PPFIA1, PPFIA2, PPM1H, PPP1CB, PPP1R12B, PPP1R14A, PPP1R15A, PPP1R16B, PPP1R21, PPP1R9A, PPP2R1A, PPP2R2A, PPP2R2B, PPP2R2D, PPP6R2, PPP6R3, PPT1, PRAM1, PRDM1, PRDM10, PRDM11, PRDX1, PREX1, PREX2, PRICKLE2, PRKAA1, PRKACB, PRKAG2, PRKCA, PRKCD, PRKCE, PRKCH, PRKD1, PRKG1, PRNP, PRPF38B, PRPF6, PRPSAP1, PRR5L, PRRC2C, PRRG1, PRUNE2, PSAP, PSD3, PSEN1, PSMA1, PSME4, PSMG2, PTBP2, PTBP3, PTEN, PTGDS, PTGES3, PTK2, PTK2B, PTMA, PTP4A2, PTPN14, PTPRD, PTPRE, PTPRG, PTPRJ, PTPRK, PTPRZ1, PUM1, PUM2, PURA, PXK, QKI, QTMAN, R3HCC1L, R3HDM1, R3HDM2, RAB11A, RAB1A, RAB20, RAB21, RAB30, RAB31, RAB6A, RAB8B, RABGAP1L, RACK1, RAD21, RAD51B, RALGAPA2, RALGPS1, RANBP2, RANBP9, RAP1A, RAP1B, RAP1GAP2, RAPGEF1, RAPGEF3, RAPGEF5, RAPH1, RASA2, RASAL2, RASAL3, RASGEF1B, RASGEF1C, RASGRF2, RASGRP3, RASSF2, RASSF3, RASSF5, RASSF8, RBCK1, RBFOX1, RBFOX2, RBM10, RBM39, RBM47, RBM5, RBM6, RBMS1, RBPJ, RBX1, RCAN2, RCBTB2, RCC2, RCOR1, RCSD1, RDX, REEP3, REL, REPS2, RERE, RETREG1, REV3L, RFTN2, RFX2, RFX3, RFX4, RGL1, RGMA, RGS1, RGS10, RGS16, RGS2, RGS6, RGS7, RHBDF2, RHEB, RHOB, RHOQ, RHOU, RHPN1, RIC1, RILPL2, RIN2, RING1, RIPK2, RLF, RMDN1, RNASE1, RNASET2, RNF13, RNF130, RNF144B, RNF149, RNF150, RNF220, RNMT, ROBO1, ROBO2, RORA, RPA1, RPL10, RPL10A, RPL11, RPL12, RPL13, RPL13A, RPL14, RPL18, RPL19, RPL21, RPL23, RPL23A, RPL27A, RPL28, RPL29, RPL3, RPL30, RPL32, RPL34, RPL35, RPL35A, RPL36, RPL37, RPL37A, RPL38, RPL4, RPL5, RPL6, RPL7A, RPL8, RPL9, RPLP0, RPLP1, RPLP2, RPS11, RPS12, RPS14, RPS15, RPS15A, RPS16, RPS18, RPS19, RPS2, RPS20, RPS21, RPS23, RPS24, RPS25, RPS27, RPS27A, RPS28, RPS29, RPS3, RPS4X, RPS5, RPS6, RPS6KA2, RPS6KA3, RPS7, RPS8, RPS9, RPSA, RRBP1, RREB1, RTN1, RTN3, RTN4, RTTN, RUBCN, RUBCNL, RUFY3, RUNX2, RYBP, RYR1, RYR3, S100A11, S100B, S100Z, SAFB2, SAMD12, SAMD4A, SAMSN1, SAMTOR, SARAF, SASH1, SAT1, SAT2, SATB1, SCARB1, SCARB2, SCD, SCD5, SCIN, SCPEP1, SDCBP, SDCCAG8, SDK1, SEC14L1, SEC62, SECISBP2L, SELENOF, SELENOP, SELENOW, SEMA3B, SEMA4D, SEMA6A, SENP6, SEPTIN4, SEPTIN6, SEPTIN7, SERF2, SERINC1, SERINC5, SERP1, SERPINB9, SERPINE2, SESN1, SESN3, SESTD1, SET, SETBP1, SF3B2, SFMBT2, SFXN5, SGCD, SGIP1, SGK1, SGMS1, SGPP1, SH2B3, SH3BGRL, SH3D19, SH3GL3, SH3KBP1, SH3PXD2A, SH3RF3, SH3TC1, SHISA6, SHROOM3, SHROOM4, SHTN1, SIGLEC1, SIK3, SIPA1, SIPA1L1, SIPA1L2, SIRPA, SIRT2, SKI, SKIL, SKP1, SLAIN1, SLC11A1, SLC12A2, SLC13A3, SLC14A1, SLC15A2, SLC15A3, SLC16A3, SLC17A5, SLC18B1, SLC1A2, SLC1A3, SLC20A2, SLC22A23, SLC24A2, SLC24A4, SLC25A29, SLC25A33, SLC25A37, SLC25A6, SLC26A3, SLC2A13, SLC2A3, SLC2A5, SLC2A9, SLC38A1, SLC38A6, SLC43A2, SLC44A1, SLC44A2, SLC49A4, SLC4A4, SLC4A7, SLC5A11, SLC6A11, SLC7A5, SLC7A6, SLC8A1, SLC9A8, SLC9A9, SLCO1A2, SLCO2B1, SLCO3A1, SLMAP, SMAP2, SMCHD1, SMS, SMURF1, SNAP23, SNAP25, SND1, SNORC, SNRNP70, SNTA1, SNX24, SNX29, SNX3, SNX30, SNX6, SNX8, SNX9, SOAT1, SOBP, SOCS6, SORBS1, SORL1, SORT1, SOX5, SOX6, SOX8, SP140, SPAG9, SPARC, SPARCL1, SPART, SPATA20, SPATA6, SPATS2L, SPECC1, SPIRE1, SPOCK1, SPOCK3, SPON1, SPP1, SPPL2B, SPPL3, SPRED1, SPTBN1, SQSTM1, SRCIN1, SREBF2, SRGAP1, SRGAP2, SRGAP2B, SRGAP2C, SRGN, SRP14, SRRM1, SRRM2, SRSF3, SRSF4, SRSF5, SSBP2, SSH1, SSH2, SSR3, ST13, ST18, ST3GAL1, ST3GAL5, ST3GAL6, ST6GAL1, ST6GALNAC3, ST7, ST8SIA4, STAB1, STAMBPL1, STARD13, STAT2, STAT3, STAU1, STK17A, STK17B, STK32A, STK38, STK39, STK4, STMN4, STRBP, STRN, STX7, SUCLG2, SUCO, SUN2, SUSD1, SUSD3, SUSD6, SWAP70, SYAP1, SYK, SYNDIG1, SYNE1, SYNJ1, SYNJ2, SYPL1, SYT11, SYT6, SYTL3, TAB2, TACC1, TAGAP, TAL1, TAMALIN, TANC1, TANC2, TANGO2, TARS3, TBC1D1, TBC1D14, TBC1D22A, TBC1D2B, TBC1D4, TBC1D5, TBC1D8, TBCB, TBK1, TBXAS1, TCF12, TCF4, TCF7L1, TCF7L2, TDRD3, TEAD1, TECPR2, TENM2, TENM4, TENT2, TENT4A, TENT4B, TET3, TF, TFEB, TFEC, TFRC, TGFBI, TGFBR1, TGFBR2, THEMIS2, THRB, TIAM1, TIMP2, TIMP3, TJP1, TLE4, TLE5, TLN2, TLR2, TM6SF1, TMBIM6, TMC6, TMC8, TMCC1, TMCC3, TMED10, TMED8, TMEFF2, TMEM117, TMEM123, TMEM131L, TMEM132A, TMEM135, TMEM144, TMEM151A, TMEM156, TMEM165, TMEM51, TMEM59, TMEM87A, TMIGD3, TMSB10, TMSB4X, TMTC2, TNC, TNFAIP2, TNFAIP8, TNFRSF1B, TNIK, TNPO2, TNR, TNRC18, TNRC6C, TNS3, TOM1L2, TOP1, TOP2B, TP53BP2, TPCN1, TPM4, TPP1, TPPP, TPRG1, TPT1, TRA2B, TRAF3, TRAF3IP3, TRANK1, TREM2, TRIM14, TRIM2, TRIM9, TRPC4AP, TRPM3, TRPM7, TRPS1, TSC22D1, TSC22D2, TSHZ2, TSPAN3, TSPAN5, TSPO, TTC28, TTC7A, TTC7B, TTLL11, TTLL7, TTN, TTYH1, TTYH2, TTYH3, TUBA1A, TUBA1B, TUBB2B, TUBB4A, TULP4, TUT7, TXNIP, TXNRD1, TYROBP, UBA52, UBAC2, UBASH3B, UBB, UBC, UBE2B, UBE2D3, UBE2E2, UBE2H, UBE2K, UBN2, UBR5, UBXN2B, UCHL1, UGCG, UGT8, ULK2, UMAD1, UNC5C, UPF2, UPF3A, UQCRB, USP14, USP15, USP31, USP36, USP47, USP53, USP54, USP6NL, USP9X, USP9Y, USPL1, UST, UTP6, UTRN, UVRAG, VAPA, VASH1, VAV1, VAV3, VCAN, VEGFA, VIM, VMP1, VPS26A, VPS37B, VRK2, VSIG4, VSIR, WAC, WARS1, WASF2, WBP2, WDFY2, WDFY3, WDFY4, WDR13, WDR45B, WDR49, WDR6, WIPF1, WIPF2, WIPF3, WIPI2, WLS, WNK1, WSB1, WWOX, WWP1, WWP2, XPO6, XPR1, XYLT1, YPEL2, YTHDC1, YTHDF3, YWHAB, YWHAE, YWHAG, YWHAQ, YWHAZ, YY1, ZBTB16, ZBTB20, ZBTB38, ZBTB46, ZBTB7A, ZBTB7C, ZC3H12C, ZC3HAV1, ZCCHC24, ZDHHC14, ZDHHC17, ZDHHC2, ZDHHC20, ZEB1, ZEB2, ZFAND3, ZFAND5, ZFAND6, ZFHX3, ZFP36, ZFP36L1, ZFP36L2, ZFPM2, ZFYVE16, ZFYVE26, ZHX2, ZHX3, ZKSCAN1, ZMAT1, ZMIZ1, ZMYM2, ZNF148, ZNF277, ZNF331, ZNF521, ZNF536, ZNF592, ZNF652, ZNF704, ZNF710, ZNF804A, ZNF846, ZNRF2, ZNRF3, ZRANB1, ZSWIM6

Column: 40478_2023_1568_MOESM4_ESM.xlsx-OPC_BA4_vs_CSC-Unnamed_0
Caption: the posterior CNS-regions (CB and CSC), while OPC_B is more abundant in the anterior BA**4**  Additional file 4: Table of differentially expressed genes with region, age and sex
Genes (90): ACTB, ADK, ALK, APOD, ASIC2, ATP10B, BCL2, BMPR1B, CACNG5, CALN1, CAMKMT, CD81, CDH19, CDH8, CDK8, CLU, CLVS1, CLVS2, COL27A1, COMMD10, CPM, DACH2, DGKI, DLGAP1, EBF1, FOXG1, FRMD4A, GNAS, GPR158, GRIA4, GRIK2, HLA-A, HOXB3, HS3ST1, HSPA1B, IGF2BP2, IGFBP5, IRX2, ITGA9, ITPR2, KANSL1L, L3MBTL4, LDB2, LRMDA, LRRC7, LUZP2, MARCHF1, MARCKS, MB21D2, MT-ND3, MT-ND4L, MT1E, MYT1L, NCOA1, NDST4, NELL1, NLGN4X, NLGN4Y, NR6A1, PAX3, PBX3, PDZRN3, PIK3R1, PLEKHH2, PLP1, PREX1, PRKD1, PTPN14, RALYL, RNF182, RPL37, RPS27, S100B, SEMA3D, SGCZ, SKAP2, SLC22A17, SLC22A3, SLIT1, SNRPN, STK32A, TEK, THBS4, TMEM196, TMTC2, TPT1, UNC80, VEGFA, WIF1, ZNF536
